Paper: PMC12822008 (part 1 of 3)
Gene lists read by software from the paper's tables and supplementary files (Rummagene). Names were converted to human gene symbols, whatever the organism studied; row order is not kept.

Column: 12933_2025_3034_MOESM1_ESM.xlsx-Table_S6-Unnamed_1
Genes (649): FUT8, AGER, ANPEP, AK1, AFAP1, CRH, SPRR3, FGFR4, GPHA2, IDS, NPPC, OMG, PRKD2, DPEP1, SDHB, LRTM2, PCDH12, GFRA2, PRDX6, GNPDA2, SPTLC1, ENG, VAMP5, RAPGEF2, GLYR1, ADM, ALPI, ANXA10, B4GAT1, CXCL10, CAPG, PSAPL1, PDIA5, SIT1, IL17C, APOM, SUSD5, ADIPOQ, CR1, SAT2, ERP44, PTN, DTX3, DNER, PLXDC1, PRL, CLEC12A, EDN1, TGFA, FOLR3, SLAMF8, CALCB, SCGB3A1, PCDH7, PSG1, CCL27, XG, MST1, WFDC1, MRI1, CD300C, RPS10, ADGRF5, GCG, TARS1, CCN3, COL15A1, ENPP7, CRYBB2, MCEMP1, SFTPD, SEPTIN8, WNT9A, MEPE, PTH, TLR3, HMOX2, GPKOW, CSTB, SH2D1A, NOTCH1, LILRA5, PTEN, F2, THBS2, KAZALD1, FSHB, HEPACAM2, ITGAV, TLR2, SH3GLB2, SCGN, OBP2B, S100A13, NDST1, HYOU1, DSG3, CTHRC1, TDO2, RPL14, PAM, SERPINI1, SLITRK6, ACP5, IQGAP2, FLT4, SETMAR, IL2RG, CA5A, SV2A, PLAUR, SWAP70, PGLYRP4, ODAM, TK1, FEN1, ACADM, LTBP3, NRCAM, MAPKAPK2, FSTL1, GHRL, CCN4, CAPS, SUSD1, ICAM1, SPINT1, TMPRSS5, IFNGR2, VCAN, COL3A1, PSPN, SLC4A1, CSPG4, SERPING1, CRYGD, MFGE8, CSNK2A1, SPINK2, SELP, GALNT10, TAFA5, CD99, CD36, CLEC4A, MYL11, FCN2, ANGPTL7, FLT3LG, WFIKKN2, SEL1L, C7, APOF, BTN3A2, EGFL7, PPY, NPY, HNRNPK, CLUL1, SLC39A14, SLAMF1, FBP1, PDGFC, IGFBP1, SERPINF1, VWC2L, LAMP3, CTF1, THY1, APOBR, CX3CL1, PENK, AMY2A, SCGB2A2, ATRN, APOH, LEP, PHOSPHO1, GGT1, PODXL2, GPD1, IL5RA, PYDC1, NT5C, BSG, NUDT10, POMC, CDHR1, LILRA6, CD59, KIT, CDH22, CPLX2, LDLR, LYPD8, SELE, SYT1, AAMDC, CFH, SELENOP, CDK5RAP3, LCP1, HSD17B14, MAN2B2, SERPINC1, DKK4, SHBG, LECT2, NOMO1, GDF2, CEBPA, TNFSF8, EPPK1, SEMA7A, CCL28, PREB, PBLD, TSHB, CALB1, LRFN2, LMNB1, KIR2DL2, TNFRSF10C, HAVCR2, TFPI, MICALL2, ADA2, MRPL24, ITPA, CD58, HEPH, SSC5D, SORCS2, C8B, IL1R1, FCAMR, LPL, THBS4, CXCL9, HSD17B3, NMI, C1QTNF9, LILRB2, FGF23, F12, IL36G, CIMIP4, GAS2, TGFBR2, EDIL3, NXPH1, COL4A1, CSF2RB, PYY, LACRT, AGXT, SPESP1, CHAD, SKAP1, NHLRC3, CTSO, NGRN, WIF1, LY6D, M6PR, NRTN, PROK1, FGFBP1, HSPB6, CLMP, MMP3, SIGLEC5, RNF149, WFIKKN1, ITGA11, LTBR, MMP1, CASP9, THOP1, TIGAR, PZP, SCT, DPT, ENPP6, GPR158, TPSAB1, DLL1, CD80, TIMP1, TGFB2, C2orf69, ANKRD54, MMP13, ADAMTS8, PARD3, TFRC, BPIFB2, NEFL, KIF1C, PTPRC, SCRIB, GALNT5, CLSTN3, NFYA, TNFRSF6B, CUZD1, BTLA, GZMB, PTPRR, HSD11B1, MFAP4, CCL21, PLIN1, NTF3, ACSL1, ADAM15, CNTN5, KLRB1, CELSR2, C1orf56, CDH2, SPARCL1, DKK3, RANGAP1, CDHR2, CRTAM, TGFBI, PLA2G1B, AHCY, GFRA1, GFRAL, MSLN, CFP, TIMD4, PHYKPL, CXCL11, RBFOX3, COPB2, DPP7, OSTN, SIGLEC7, SEZ6L, DSCAM, COL28A1, ENPP2, C1QA, DIPK1C, TSPAN1, LRPAP1, DYNLT1, ACE2, SFRP4, FAS, SAFB2, PCYT2, RCC1, TNFSF10, CST5, AIF1L, FCAR, IFNG, AMN, DMP1, TNC, TACSTD2, FOLR1, AKAP12, SEC31A, IL1R2, CXCL17, BAG6, TNFRSF21, MXRA8, CTSB, LY75, VWF, IFT20, LAIR1, GFAP, NAMPT, FABP4, HMCN2, TNFSF13B, IL7R, VEGFD, CRISP2, PRDX1, IL22RA1, THAP12, IGFBPL1, ISM1, SCGB3A2, HSPG2, ADGRB3, CLGN, NCAN, ERN1, IL2RA, NTRK3, DNAJB14, GLI2, NTRK2, F7, ULBP2, CD14, NFX1, CST1, CLEC5A, GSTT2B, SF3B4, TANK, VMO1, CALB2, APCS, CRIM1, MYBPC2, COL9A1, KDR, CHGB, CLEC4C, CSF3, CDCP1, EDA2R, LONP1, CBS, CD34, FCN1, NRP1, ALDH2, PRG3, IL18R1, ELAVL4, INSL5, CST6, SLITRK1, APOD, REG3A, CXCL1, FGL1, GALNT2, TPSD1, FCRL2, AKR1C4, MRC1, FCRL3, TRAF3, SNX15, PLA2G10, BECN1, MYOM3, ADAMTS15, SMOC2, ADAMTS16, LTA, SSC4D, PRSS8, SCARF2, FOLR2, ART3, GCLM, CCN5, IFNAR1, EDF1, PTPRF, FCRL5, BAIAP2, VWC2, EGFLAM, KLB, RBP7, C2, GOT1, TNFRSF17, CCL17, CA6, SRPX, EPHX2, KCTD5, NT5E, CERT1, MAPK9, CGA, NCS1, TIE1, RCOR1, SFRP1, SCN4B, CRHBP, INSR, PLA2G15, KLK6, MAMDC4, RNF41, TPPP3, OCLN, TGM2, MRPL46, OGN, SPINK5, MMP12, TYMP, BST2, SMARCA2, CD300LG, ZNRD2, OPTC, WFDC12, HYAL1, LAMA4, FN1, INPP5D, APEX1, KLK14, WAS, NMNAT1, WARS1, BTD, HRC, LDLRAP1, SUGT1, MMP10, MEGF10, CFD, LAMB1, MIA, CALCA, CYTL1, VTCN1, ICOSLG, PALM, CDHR5, MOG, CD33, CREG1, SCGB1A1, MEGF9, PACS2, MIF, C6orf58, LBP, KLRD1, KEL, GRP, GAL, PON3, GLA, CFI, PON1, REN, LYN, FOLH1, FUS, AREG, AZU1, CORO1A, TNFRSF4, CCL19, CRELD1, SOD3, CCL16, SLITRK2, TF, TSPYL1, ATXN2L, KLK13, MERTK, AHNAK2, CD207, LATS1, GPRC5C, MCAM, NPTX1, DSG4, KLRF1, ACP6, SERPINB9, RRM2, PCDH17, ATP1B2, LUZP2, GM2A, MME, KIAA0319, CTSC, RGMA, FGFBP3, VEGFB, RNASE1, TCN2, MBL2, PRKAG3, HS3ST3B1, IL16, ECHDC3, SNCG, S100A3, CELA3A, COMP, EFCAB14, SOST, FLT3, MAN1A2, PRRT3, NELL1, FGFR2, LGALS3, PCDHB15, PLB1, ADGRG2, ADGRD1, HDGF, SCN2B, STAB2, B2M, NCAM2, APOA2, INSL4, CTRL, CHLSN, CCL15, CLEC4M, TSC22D1, FABP9, CD74, THBD, PRKAR1A, BCAT1, ADAMTSL5, STAM, GIMAP8, CD274, DCBLD2, CLEC6A, FCER2, TNFRSF10A, KIRREL2, PLAU, CTSL, F13B, CNTN3, NFIC, CEP112, PRELP, GRSF1, CD244, ROBO1, PTPN6, PCDH1, BRK1

Column: 12933_2025_3034_MOESM1_ESM.xlsx-Table_S6-Unnamed_2
Genes (236): GRPEL1, ELN, MAN2B2, KLK4, COL3A1, CHGA, MET, SPINT1, SHBG, LACRT, SSC4D, LETM1, LY6D, TIMP2, CPM, SCARF1, AMBP, CCN3, PXN, HSDL2, THBS4, TNNI3, PRSS8, LGMN, LAG3, CDH15, SORCS2, KRT19, RAB6A, GIPC2, REN, GPRC5C, TNFRSF10A, PVR, LTBP2, TNFRSF11B, IGFBP7, ERBB2, CES1, CCL20, IGDCC4, PHOSPHO1, CTHRC1, VEGFA, GPR15LG, CES2, VWC2, TACSTD2, XG, CD5, WFIKKN2, B4GAT1, PON1, SULT2A1, MYBPC1, PPP1R9B, CD1C, THBS2, ISM1, GFRA1, CD300A, GRP, AGR2, CD22, SFRP4, RSPO1, IDUA, ATXN2L, ZNRD2, LAMP3, NPPB, LILRA5, HGF, CLSTN2, CLEC14A, PCDH9, HRC, CDSN, MMP3, BCL2L11, FCAR, CHAD, GAST, TGOLN2, SOD1, SCG2, GGH, CXCL17, IL6, BST2, PCSK9, FASLG, PGA4, CEACAM6, IL7R, CTSL, KIF22, FST, YAP1, ICOSLG, ALDH3A1, MLN, GAS6, RETN, CLEC6A, FLT4, ENPP5, KRT8, AFM, MYL11, ADGRG2, AMOT, PSPN, ATRAID, NPDC1, DPT, APOC1, MEGF9, MMP12, LPA, MST1, CDC27, ATRN, TNFRSF4, WFDC2, LECT2, HAVCR1, ART3, ITGBL1, RGMA, MSR1, GLA, FABP1, EPS8L2, B2M, IL17C, ADAM12, SORT1, GIMAP8, IDS, CILP, SUMF2, CD276, PLAT, TFRC, CXCL13, IL18R1, LCP1, IGFBP3, CLEC1A, THBD, DMP1, CHRDL1, PLIN1, FCER2, CD74, TNFRSF12A, CXADR, LBP, MFAP4, CA14, TCTN3, CALCB, LRRN1, TNFRSF8, IL36G, AMIGO2, ASGR1, THY1, LGALS4, GZMA, TGFBR2, TINAGL1, THOP1, FABP4, FABP2, CRELD1, KIT, CD34, NADK, LPL, CD99, MMP9, CSF3, CHCHD10, ADA2, RBFOX3, C1QTNF1, FURIN, PGF, SPINK1, PTN, ACE2, CCL14, NPL, EFCAB14, LRIG1, VIT, EDA2R, CLEC3B, LRTM2, OSCAR, SERPINA3, SCN4B, NEFL, STC2, FBLN2, OXT, CLEC4G, CDH23, DTX3, HSD11B1, CKAP4, DSG4, TYRP1, PTPRB, ADM, CDCP1, NRCAM, PLTP, ACY3, LRP11, MMP7, CEACAM5, ENPP6, CCN4, PGLYRP1, GDF15, TNFRSF17, OMD, AMY2B, CCL23, GSTA3, CCL17, ENPP2, DKK4

Column: 12933_2025_3034_MOESM1_ESM.xlsx-Table_S6-Unnamed_3
Genes (84): LRRN1, REG1B, PGF, APOF, MYL11, NCAN, PTPRB, CTHRC1, EDA2R, IGDCC4, ADAM8, TREM2, CRH, S100A12, ACTA2, VSIG2, SEPTIN3, CCN3, BCAN, SIT1, IL22, LAMP3, ADGRD1, THY1, KIR2DL2, SPINT1, TFRC, ADGRG1, RBFOX3, PRSS8, ADAMTS15, CHGA, FGFBP1, CA6, CILP, PALM, DCBLD2, CDH23, LMNB2, LGALS1, TNFRSF8, KIT, APOM, PRSS2, CXCL17, MMP12, RAB6A, NRP1, SFTPA2, TYRP1, SLITRK1, HAVCR1, REN, CRIP2, STC1, KLK4, KITLG, CDCP1, IL15, NEFL, EGFR, DPP4, ADGRG2, APOC1, BTN3A2, SIGLEC10, CEACAM5, ACP5, IL7R, ALPP, OCLN, PLAT, XG, HJV, NFASC, SERPING1, ENPP5, GRN, WFDC2, TNFRSF6B, ICAM5, IGSF8, TNFRSF10B, CDH15

Column: 12933_2025_3034_MOESM1_ESM.xlsx-Table_S6-Unnamed_4
Genes (98): ADAMTS13, EFCAB14, LTBP2, MERTK, CCDC80, SEPTIN8, MPO, SPON2, ADAM12, TYRP1, PON1, RNASE4, IL4R, ULBP2, HSPG2, MMP7, AMBP, TNC, DPT, CRIP2, LTBR, CHI3L1, SPINT1, CLEC6A, CNTN5, CCN3, DCBLD2, CTHRC1, EDA2R, TFRC, LILRA5, CCN5, ACE2, PGF, VSIG2, CD300C, FCRLB, HEG1, SPINK4, CDCP1, SIGLEC8, CA6, LMOD1, BMPER, CEACAM5, ELN, BSG, FBLN2, EGFR, FABP4, PRG2, NPPB, BTN2A1, WNT9A, AGR2, NELL1, OMG, CX3CL1, NCAN, ENPP7, REG3A, RARRES2, CLEC3B, BCAN, GDF15, ADA2, REG4, CDH2, SDC1, TNFRSF11B, ITGA11, ADGRG2, OCLN, EGFL7, ITGAV, CTSL, WFDC2, PRSS8, FSTL1, MMP12, TIMD4, CLEC14A, IL6, LRRN1, PSG1, HAVCR1, FETUB, LY9, PLXNB2, PILRA, IMMT, NEFL, NECTIN4, CD302, HPGDS, FASLG, ACTA2, FABP3

Column: 12933_2025_3034_MOESM1_ESM.xlsx-Table_S12-Unnamed_1; 12933_2025_3034_MOESM1_ESM.xlsx-Table_S30-Table_S30_SHAP_Importance_of_predictor_variables_in_IHD_prediction_model_SCORE2-PRO; 12933_2025_3034_MOESM1_ESM.xlsx-Table_S33-Table_S33_Changes_in_coefficient_of_prediction_model_after_deducting_SCORE2_traditional_risk_factors_from_protein
Genes (102): THBS2, EDA2R, LPL, ART3, PSPN, MFAP4, LECT2, IL7R, CD74, GFRA1, HRC, CALCB, ATXN2L, PLIN1, THBD, SFRP4, RBFOX3, TNFRSF4, CD99, TGFBR2, SPINT1, MST1, ADM, THBS4, DPT, GRP, THY1, ZNRD2, ATRN, LBP, ENPP6, MYL11, CDCP1, TFRC, MEGF9, ENPP2, SHBG, IL36G, IL17C, CTHRC1, WFIKKN2, LY6D, SSC4D, VWC2, BST2, LRTM2, FCER2, PRSS8, ADA2, CCN3, IDS, CD34, MMP12, B4GAT1, LILRA5, GLA, THOP1, EFCAB14, LCP1, ISM1, REN, DKK4, RGMA, ICOSLG, COL3A1, CTSL, DTX3, GIMAP8, HSD11B1, FCAR, TNFRSF17, ADGRG2, PON1, NEFL, CSF3, B2M, SORCS2, ACE2, FABP4, IL18R1, DSG4, DMP1, LAMP3, CCN4, FLT4, MMP3, SCN4B, GPRC5C, PTN, XG, LACRT, KIT, CXCL17, MAN2B2, PHOSPHO1, CHAD, CLEC6A, CRELD1, CCL17, TACSTD2, TNFRSF10A, NRCAM

Column: 12933_2025_3034_MOESM1_ESM.xlsx-Table_S12-Unnamed_2
Genes (38): XG, APOF, APOM, RBFOX3, ADGRG2, IL7R, SERPING1, TFRC, KIT, CA6, CCN3, BTN3A2, NCAN, NRP1, PALM, ADAMTS15, CTHRC1, NEFL, OCLN, TNFRSF6B, MMP12, THY1, LAMP3, MYL11, DCBLD2, PRSS8, SPINT1, FGFBP1, CXCL17, EDA2R, ACP5, ADGRD1, SLITRK1, REN, KIR2DL2, CDCP1, CRH, SIT1

Column: 12933_2025_3034_MOESM1_ESM.xlsx-Table_S12-Unnamed_3; 12933_2025_3034_MOESM1_ESM.xlsx-Table_S33-Unnamed_4
Genes (46): CTSL, SPINT1, BSG, HSPG2, CD300C, PRSS8, ITGAV, LTBR, EFCAB14, LILRA5, EGFL7, TIMD4, NELL1, CLEC6A, DPT, CTHRC1, ITGA11, CDCP1, CNTN5, MERTK, OMG, FABP4, SEPTIN8, PSG1, NEFL, ADGRG2, EDA2R, WNT9A, FSTL1, ACE2, TNC, DCBLD2, PON1, CA6, CDH2, OCLN, CCN3, CX3CL1, ADA2, MMP12, CCN5, REG3A, ULBP2, TFRC, NCAN, ENPP7

Column: 12933_2025_3034_MOESM1_ESM.xlsx-Table_S14-Unnamed_1; 12933_2025_3034_MOESM1_ESM.xlsx-Table_S14-Unnamed_5
Genes (47): FGFBP1, RGMA, GLA, FABP4, ATRN, EDA2R, REN, CNTN5, CRELD1, ENPP6, SHBG, IL18R1, TNC, LILRA5, GRP, HSPG2, CX3CL1, OMG, ENPP7, NRCAM, THBS2, MAN2B2, GFRA1, MST1, WFIKKN2, MFAP4, TNFRSF17, PTN, LECT2, CHAD, IL7R, NCAN, FCER2, FLT4, DPT, MMP12, REG3A, TIMD4, VWC2, CDCP1, PRSS8, CD300C, ART3, SPINT1, IDS, THBS4, CA6

Column: 12933_2025_3034_MOESM1_ESM.xlsx-Table_S15-Unnamed_1
Genes (19): ATRN, MMP12, MST1, IL7R, ART3, GLA, GFRA1, DPT, SPINT1, THBS4, MFAP4, REN, SHBG, CA6, EDA2R, IDS, ENPP7, LILRA5, FABP4

Column: 12933_2025_3034_MOESM1_ESM.xlsx-Table_S16-Table_S16_Results_of_Mendelian_randomization_for_the_association_between_Protein_and_IHD
Genes (15): MFAP4, GFRA1, SHBG, LILRA5, THBS4, ART3, ATRN, REN, GLA, DPT, MST1, EDA2R, SPINT1, IDS, FABP4

Column: 12933_2025_3034_MOESM1_ESM.xlsx-Table_S19-Table_S19_Interactions_between_causal_proteins_and_related_proteins_between_MASLD_and_ASCVD; 12933_2025_3034_MOESM1_ESM.xlsx-Table_S19-Unnamed_1
Genes (35): IL7R, LRP2, GLA, NEU2, KLK4, MMP12, SPP1, HPN, UGT8, NEU1, SHBG, MST1, ASAH2, GANC, ENPP7, GAL3ST1, REN, ZNF705G, IDS, NEU3, CERS5, THBS4, SPINT1, DPT, SGMS1, MFAP4, FABP4, SPINT2, SGMS2, CERS4, DEGS2, ATRN, GALC, ELN, CA6

Column: 12933_2025_3034_MOESM1_ESM.xlsx-Table_S24-Table_S24_Protein-drug_interaction_network
Genes (9): SHBG, GLA, FABP4, IL7R, MST1, REN, GFRA1, CA6, THBS4

Column: 12933_2025_3034_MOESM1_ESM.xlsx-Table_S31-Table_S31_SHAP_Importance_of_predictor_variables_in_PAD_prediction_model_SCORE2-PRO
Genes (38): OCLN, THY1, PRSS8, CXCL17, TFRC, NRP1, DCBLD2, ADGRD1, CRH, MMP12, TNFRSF6B, EDA2R, ADGRG2, NEFL, KIT, FGFBP1, REN, HSD11B1, ACP5, SERPING1, CCN3, XG, SIT1, SLITRK1, LAMP3, MYL11, BTN3A2, CDCP1, APOF, NCAN, APOM, CTHRC1, ADAMTS15, KIR2DL2, PALM, SPINT1, CA6, RBFOX3

Column: 12933_2025_3034_MOESM1_ESM.xlsx-Table_S32-Table_S32_SHAP_Importance_of_predictor_variables_in_Stroke_prediction_model_SCORE2-PRO
Genes (47): TIMD4, CDCP1, PON1, SPINT1, ITGAV, TFRC, HSPG2, MMP12, ENPP7, EDA2R, NELL1, ACE2, EFCAB14, CX3CL1, PSG1, ITGA11, CCN3, REG3A, ADGRG2, DCBLD2, DPT, OMG, CD300C, CTSL, ULBP2, NEFL, FABP4, FSTL1, PRSS8, LTBR, NCAN, CLEC6A, CTHRC1, ADA2, CNTN5, CCN5, CA6, WNT9A, BSG, SEPTIN8, CDH2, HSD11B1, MERTK, OCLN, TNC, LILRA5, EGFL7

Column: 12933_2025_3034_MOESM1_ESM.xlsx-Table_S33-Unnamed_2
Genes (37): SLITRK1, DCBLD2, ADAMTS15, KIR2DL2, TNFRSF6B, APOF, PRSS8, CA6, SPINT1, ADGRG2, EDA2R, OCLN, SIT1, CRH, LAMP3, NCAN, TFRC, MMP12, BTN3A2, ADGRD1, FGFBP1, APOM, KIT, CCN3, RBFOX3, MYL11, REN, SERPING1, CXCL17, CDCP1, ACP5, NEFL, THY1, NRP1, XG, CTHRC1, PALM

Column: 12933_2025_3034_MOESM1_ESM.xlsx-Table_S34-Unnamed_1
Genes (582): SERPINB9, FCRL2, MOG, ADAMTS8, OBP2B, CALB2, APOF, PARD3, GGT1, VCAN, PRKCQ, MSLN, DSG3, CALCB, TNFSF8, LTBP3, PRSS8, RCOR1, IGFBP1, SUSD1, PRDX6, SEPTIN8, OSTN, ENAH, ITIH1, LAMA4, NID1, FGF23, PRRT3, C2orf69, C6orf58, CD28, TFRC, LILRA5, ENPP2, AKAP12, NT5C, FOLR1, RNASE1, OCLN, ATRN, KLK13, DYNLT1, SIGLEC5, MXRA8, FGFBP1, THBS4, C2, OGN, INSR, CXCL10, CTRL, HRC, DNAJB14, RAPGEF2, MFAP4, CRYGD, NELL1, C7, PALM, COMP, FOLH1, DPP7, KLRD1, GM2A, TCN2, TGFA, IGDCC4, ALDH2, CTHRC1, SDK2, INPP5D, NPTX1, CST5, EDA2R, PLXDC1, AMN, HSPG2, NCAM2, CLEC5A, COPB2, C1S, TDRKH, PLB1, EDIL3, SSC4D, KIR2DL2, GPR158, WFIKKN2, SCGB3A2, CLEC12A, BRK1, FCN2, ALDH1A1, EFCAB14, SETMAR, MSTN, C1QTNF5, ATP1B2, HDGF, PON1, CA6, PCYT2, LILRA6, GALNT2, FOLR3, LACRT, APOH, FCAMR, PGA4, TIE1, CEBPA, TRAF3, IL36R, TSPYL1, CNTN3, HYAL1, FN1, TLR2, HMOX2, KLRK1, KLK14, B2M, GFRAL, OPTC, CERT1, PSPN, TIMP1, FGL1, CDHR5, DLL1, XG, CEACAM1, GLI2, IFNG, PTN, CCL21, TPSAB1, TNC, EPB41L5, DNER, NHLRC3, MCTS1, COL28A1, SERPINC1, F7, VEGFD, IL7R, ADGRF5, FCAR, SPINK5, SELE, DMP1, ENG, CD33, MYOM3, SFRP4, LRTM2, LY6D, MICALL2, NDUFA5, RNF41, CXCL9, PLAUR, POMC, AGXT, AIF1L, CGA, ART3, CLUL1, PSG1, DKK4, MMP1, SPRR3, TNFRSF4, TNFSF11, IL1B, INSL4, FGF19, LTA, AK1, LAIR1, F13B, TNFRSF10C, SOST, CLEC4C, GOT1, TFPI, CLMP, ADAMTSL5, HSD17B3, LTBR, WNT9A, TF, APOA2, MRPL46, APEX1, REPS1, PENK, TNFRSF10A, GLYR1, RRM2, HSD11B1, NFX1, SELP, SMARCA2, NTF3, FLT3LG, CHAD, CRISP2, SLC39A14, HS3ST3B1, MMP12, CST1, LEP, SLITRK1, IL18R1, SPINK2, FBP1, GCG, TGFBR2, EDN1, PRELP, PRKAG3, CRTAM, HEPH, ULBP2, STAM, HYOU1, CDHR1, CLEC4A, TMPRSS5, IL2RA, CHGB, CDCP1, CX3CL1, DIPK1C, PTEN, RGMA, GPRC5C, LATS1, MCAM, ADIPOQ, CRH, FABP4, C1QA, SFRP1, DPT, ACE2, CD36, KLRB1, CNTN4, PTH, SF3B4, VWF, MRC1, LONP1, CCL19, FCN1, NTRK3, CD74, GCLM, MAN2B2, BCAT1, SLITRK2, CD14, THY1, SCT, CD80, IFT20, PRL, NPR1, SCGB1A1, PPY, LDLRAP1, FUT8, CSPG4, CSNK2A1, LMNB1, FGFR2, NT5E, BPIFB2, BRDT, KIRREL2, CD59, SEMA7A, CNTN5, PHYKPL, GPHA2, EDF1, C1orf56, SNCG, LRRC38, LUZP2, EIF5, ISM1, CD300C, CTSC, SERPINF1, VMO1, AKR1C4, OLR1, BTN3A2, ABCA2, PRDX1, FSHB, LPL, AAMDC, CCL15, BST2, AHNAK2, ACSL1, SCARF2, MEGF9, DSG4, IL5RA, NEFL, SCRIB, SWAP70, PCDH12, ACP6, WFIKKN1, ACADM, GLA, TGFBI, SEL1L, LAMP3, ZNRD2, ATXN2L, CD274, BMPER, REXO2, TNFRSF17, GRP, CASP9, HSPB6, BAIAP2, PAM, COL5A1, VWC2L, AREG, IL16, SNX15, ADAM15, TPSD1, PCDHB15, SMOC1, ADM, LDLR, CTSO, AMY2A, MCEMP1, LILRB5, SH3GLB2, MFGE8, ROBO1, SLAMF8, MMP10, CIMIP4, CXCL1, ERP44, SCGB3A1, MIA, KIF1C, PTPRF, NRTN, PHOSPHO1, EGFL7, LCP1, CHL1, PSAPL1, CST6, CCL16, EPPK1, RTBDN, APOD, LECT2, SH2D1A, IDUA, SPESP1, CD58, GAL, GASK1A, CD207, TSHB, PCDH17, CRIM1, GFRA1, TNFRSF6B, SORCS2, FASLG, M6PR, SPINT1, MRI1, VAMP5, LY75, CD300LG, CD99, SUSD5, CCN3, CAPG, GDF2, HIP1R, COL15A1, AZU1, ICOSLG, VTCN1, CALB1, STAB2, SMOC2, APCS, TPPP3, CDHR2, CCN5, KAZALD1, NPY, RANGAP1, LGALS3, ADGRD1, PODXL2, SRPX, ERMAP, WAS, PRG3, TNFSF10, OMG, ALPI, AHCY, NXPH1, DSCAM, PBXIP1, RBFOX3, CCL28, CLEC6A, GPKOW, ITGAV, ADAMTS16, EGFLAM, CDK5RAP3, CD244, PLAU, RPL14, SHBG, CD7, SELENOP, ENPP6, IL22RA1, COL9A1, PYDC1, SLC4A1, MST1, WIF1, KEL, GAPDH, CFD, ADGRB3, PACS2, GRSF1, CTSL, MBL2, SERPINA12, RCC1, NFIC, LRPAP1, FCRL6, CALCA, NRP1, PLA2G1B, MAN1A2, FAS, SKAP1, WARS1, ADA2, ANKRD54, SERPINI1, DPP4, SCN2B, C8B, REN, FABP9, SMPD1, HSD17B14, COL4A1, FCER2, GFAP, NCS1, BSG, TADA3, DPEP1, GALNT10, B4GAT1, IL1R1, FLT3, IL17C, SSC5D, GSTT2B, CFH, SIGLEC7, CCL27, WFDC12, HNRNPK, ITPA, BRD1, LYN, NCAN, ADGRG2, FCRL3, TNFRSF21, GHRL, PLA2G15, RBP7, FSTL1, CXCL17, MAMDC4, SOD3, IFNGR2, VWC2, CDH2, CPLX2, AGER, F12, BTD, CR1, CSF3, NFYA, QSOX1, SEZ6L, SYT1, NOTCH1, NOMO1, BPIFA2, REG3A, S100A13, CELA3A, CORO1A, ENPP7, IL1R2, FOLR2, FGFR4, FLT4, NTRK2, TLR3, PLIN1, ANGPTL7, GALNT5, PCDH9, CREG1, AFAP1, EPHX2, ERN1, INSL5, MAPKAPK2, KLB, PON3, IL2RG, SV2A, NMI, TIGAR, MME, CYTL1, ANXA10, CRYBB2, PTPRR, FARSA, MEGF10, PROK1, THBS2, ISLR2, ADAMTS15, STX16, SPINK6, TK1, IFNLR1, CFI, AIF1, MERTK, CA5A, TAFA5, CRELD1, CAPS, SPARCL1, NRCAM

Column: 12933_2025_3034_MOESM1_ESM.xlsx-Table_S34-Unnamed_2
Genes (230): RGMA, ENPP6, LCP1, FABP4, YAP1, FCER2, PLIN1, CES2, COL3A1, CDHR2, ATRN, SIGLEC6, AMY2B, LRG1, THBD, STC2, FDX1, LILRB2, ERBB2, TNFRSF11B, LACRT, MYBPC1, CEACAM6, LGALS4, CLEC1A, ELN, RETN, THBS4, VIT, MMP12, LECT2, FCGR2A, TNNI3, APOC1, TGOLN2, EDA2R, CDC27, IGDCC4, ADGRG2, MMP3, WFIKKN2, LRIG1, IL1RAP, CRELD1, RAB6A, HSDL2, IDS, IL6, MAN2B2, LETM1, TIMP2, COX5B, PVR, CXADR, CHCHD10, AMIGO2, BRK1, SORCS2, GIPC2, CLSTN2, MFAP4, IL17C, CD276, GSTA3, CD22, CD34, NEFL, CD99, LRRN1, CDSN, SFTPA2, TFRC, PCBD1, OSCAR, LRP11, PHOSPHO1, PRSS8, CALB2, PLTP, PPP1R9B, GIMAP8, NCAN, DTX3, CA14, SPON1, THBS2, IGFBP7, TNFRSF12A, PDZK1, SSC4D, CCL23, ATRAID, B4GAT1, CCN3, SLAMF8, KLK4, BST2, AGRP, CES1, SCARF1, ADA2, NPL, DPT, MXRA8, PGA4, GDF15, SEPTIN3, TCTN3, ACE2, CDH15, LBP, BCAN, MYL1, CXCL13, MMP9, SORT1, FURIN, B2M, MLN, ENPP5, HSD11B1, REN, PGF, MSR1, CPM, TNFRSF4, SCG2, CKAP4, CD74, GLA, NECTIN4, CCL19, MST1, OXT, SFRP1, ENPP2, TACSTD2, ATXN2L, SCN4B, HRC, ITGBL1, LGMN, PCSK9, EFCAB14, HAVCR1, CLEC6A, LAG3, ABCA2, ISM1, ADM, CD300A, GZMA, CTHRC1, AGR2, TNFRSF13B, DKK4, DSG4, PSPN, PTN, FLRT2, CCL14, CDH23, SFRP4, MMP7, CHGA, CD5, SPINT1, LTBP2, TYRP1, ASAH2, ADAM12, CDCP1, KIT, TCN2, XG, VEGFA, GPRC5C, PON3, CALCB, PON1, DMP1, LRTM2, HGF, CLEC14A, CFC1, GRP, IGFBP3, NPDC1, TNFRSF17, CLEC4G, AGRN, NPPB, TNFRSF8, TNFRSF10B, GPR15LG, GAST, IL7R, AMOT, KRT19, LPA, ZNRD2, RSPO1, AFP, CCL20, SUMF2, MEGF9, TRIM58, OMD, CHAD, NRCAM, CTSL, MET, AMBP, SIGLEC7, ADGRE5, SULT2A1, CXCL17, KRT8, GFRA1, IL36G, IL18R1, ICOSLG, CEACAM5, ECHDC3, IDUA, FCAR, VWC2, FLT4, TNFRSF10A, PLAT

Column: 12933_2025_3034_MOESM1_ESM.xlsx-Table_S34-Unnamed_3
Genes (71): CTHRC1, ICAM5, HSPB6, SIGLEC10, SIT1, THY1, IGSF8, IFI30, TNFRSF8, PTPRB, ADGRG1, CRIP2, FGFBP1, APOC1, LTBP2, CA6, IL15, RAB6A, S100A12, KITLG, FABP4, PLAT, IL6, CXCL17, NGRN, NRP1, FGF23, CDCP1, SPINT1, IGDCC4, SFTPA2, DPP4, ADAM8, APOM, ADGRD1, PALM, IL7R, CRH, SERPINA3, TNFRSF6B, IL22, HJV, TFF3, TREM2, WFDC2, NCAN, PRSS8, SERPINA1, REN, CILP, CHGA, CEACAM5, REG3G, MMP7, PGF, NEFL, LAMP3, HAVCR1, RBFOX3, MMP12, EDA2R, ALPP, CLMP, ADGRG2, BCAN, KIT, EGFR, GAL, ENPP5, ENPP6, KLK4

Column: 12933_2025_3034_MOESM1_ESM.xlsx-Table_S34-Unnamed_4
Genes (91): ACTA2, PRSS8, NPPB, ADGRG2, ITGAV, TFRC, EDA2R, TIMD4, ITGA11, NEFL, NECTIN4, TNFRSF11B, GAST, DTNB, MERTK, ADA2, SPINT1, MMP12, IL4R, MMP7, PGF, CD302, CRIP2, FABP4, RARRES2, PSG1, PTPRB, ADAMTSL2, CNTN5, ULBP2, CDCP1, ATRAID, CHI3L1, WFDC2, KITLG, CEACAM5, NCAN, EGFL7, HAVCR1, CD70, FBLN2, LILRA5, CTHRC1, CCDC80, CLEC3B, EGFR, HSPG2, ACE2, REG4, DCBLD2, FCRLB, CRIM1, PLXNB2, CEACAM6, LMOD1, ELN, CPM, OCLN, SEPTIN8, HEG1, GDF15, BCAN, HPGDS, BTN2A1, ADAM12, LTBP2, LTBR, AMBP, CD300C, COL6A3, MYBPC1, IMMT, CLEC14A, ODAM, WNT9A, ENPP7, OMG, LRRN1, SDC1, FAM20A, TAFA5, LY9, CCN5, CA6, FSTL1, PRG2, CXCL17, REG3A, BMPER, PON1, CCN3

Column: 12933_2025_3034_MOESM1_ESM.xlsx-Table_S34-Unnamed_5
Genes (637): FUT8, GIMAP8, PON1, TPPP3, CRH, LAMA4, CR1, AHCY, CD300LG, GCG, LAIR1, F12, CSF2RB, PHOSPHO1, TIGAR, APOD, SPTLC1, FOLR2, CAPS, ANXA10, ART3, LRTM2, IFT20, VEGFB, SSC5D, NFX1, SCRIB, TSPYL1, COL9A2, SELP, ENG, CST6, HAVCR2, BCL2, COL15A1, TNC, GPKOW, PARD3, FGFBP1, ICOSLG, CSPG4, S100A3, ADIPOQ, SLC39A14, GZMB, MAPKAPK2, AGXT, GSTT2B, SERPINF1, SOST, CDHR2, RBFOX3, HYAL1, IFNG, HEPH, RGMA, SEPTIN8, FCRL2, ADAM15, PTPN6, AREG, PLB1, TF, TNFRSF21, MCAM, RNASE1, MRPL24, VWC2L, SLITRK6, MOG, HEPACAM2, SLITRK1, FCN2, IL16, NCAN, IL1R2, PAM, TDO2, LRPAP1, CALB2, CTSL, IL1R1, TNFSF8, CLEC4C, MMP3, SPINK5, CALB1, GPR158, SPRR3, PDGFC, IL17C, NCS1, CERT1, AKAP12, RCOR1, PSG1, EDA2R, PRRT3, FN1, MEGF10, FSTL1, LAMB1, DKK4, CCN5, THBS4, ACP5, EGFLAM, WARS1, LILRA5, MEGF9, NHLRC3, PLAU, SV2A, FEN1, COMP, ACP6, PGLYRP4, NGRN, LECT2, NDST1, PLA2G1B, COL28A1, APOF, SEC31A, CFD, SCGN, DMP1, PLAUR, CDK5RAP3, MMP1, ADGRD1, FOLH1, CELSR2, HSD17B14, DPT, NCAM2, BST2, CD80, M6PR, CXCL11, ADAMTSL5, ACSL1, CTRL, DSG4, TYRO3, GPRC5C, AK1, SMOC2, DCBLD2, NAMPT, DLL1, VAMP5, SELE, MIF, THY1, OMG, KDR, CA9, MBL2, EDN1, CDH22, GOT1, HS3ST3B1, CD244, MFGE8, SLC4A1, CD14, ODAM, THOP1, CFH, TANK, SIGLEC5, NRCAM, SFRP1, NELL1, TNFRSF4, MMP13, CXCL1, LYN, IFNAR1, MMP12, NXPH1, PDIA5, ADGRG2, BAIAP2, NFYA, HYOU1, SUSD1, CTHRC1, LONP1, HMOX2, ACE2, PACS2, GFRA1, PYDC1, BSG, BPIFB2, ROBO1, SNCG, C7, RRM2, CRELD1, TNFRSF17, CD33, CFP, RAPGEF2, PRDX1, LTBP3, DKK3, EFCAB14, SERPINI1, TK1, LAMTOR5, CXCL10, LRP11, MIA, C6orf58, NMI, VWF, GFRA2, SUSD5, FOLR3, LRFN2, CCL16, C2orf69, WAS, FCRL3, GRP, NPY, CDHR5, AHNAK2, ADAMTS16, AMN, CLEC6A, GPD1, CGA, RBP7, CNTN5, SCN4B, MAPK9, ADGRB3, NFIC, SMARCA2, FLT3LG, SLAMF8, ERP44, LGALS3, SSC4D, ZNRD2, DIPK1C, CTSB, PON3, SPINK2, GM2A, TFRC, PLIN1, PCDH17, COL9A1, CLEC4A, CSNK2A1, NTRK3, PRKAR1A, CST1, SCGB2A2, SCGB3A1, LYPD8, KLK13, AAMDC, LTA, ULBP2, IL7R, ANKRD54, TPSD1, PRSS8, CREG1, REG3A, C8B, TNFSF13B, NT5C, ACADM, MST1, ALDH2, IL18R1, MME, NPR1, CTSO, OCLN, LPL, GLA, XG, POMC, WFIKKN2, CTSC, FGFR4, FCER2, INSL4, PYY, LY75, CCL19, PTH, STAM, PCDH7, ADAMTS15, PHYKPL, CCN4, SKAP1, LTBR, SCT, RANGAP1, ELAVL4, CLEC5A, SEZ6L, GDF2, FCRL5, GALNT10, B4GAT1, TGFA, SPARCL1, MMP10, PTPRC, S100A13, HDGF, DTX3, BCAT1, MAN2B2, LAMP3, FCAMR, C1QTNF5, CEP112, GHRL, APEX1, MAMDC4, SERPING1, ALPI, AMY2A, FGFBP3, CYTL1, CD74, CSF3, F2, TSHB, GGT1, SCGB3A2, AZU1, CLGN, GPHA2, HSPG2, APOBR, CD59, PAEP, PBLD, EPHX2, VMO1, DNER, WIF1, TYMP, CLEC12A, AFAP1, FCN1, PTN, SIGLEC7, CCL27, CCL15, BRK1, CBS, C1orf56, CHLSN, CXCL17, F13B, FLT4, STAB2, MRPL46, GFRAL, FABP4, CST5, IFNGR2, PTEN, PSPN, CRYBB2, APCS, PCDH1, PSAPL1, ATP1B2, SPESP1, CDHR1, VWC2, BTLA, RCC1, CELA3A, EDF1, MCEMP1, TSC22D1, SOD3, CASP9, CPLX2, KIF1C, CD58, ADM, SEMA7A, KIT, KAZALD1, CHAD, SETMAR, HMCN2, THBS2, TIMM10, SYT1, OSTN, LEP, FAS, FGFR2, ITGAV, EGFL7, BPIFA2, CLSTN3, TLR3, SCGB1A1, ADAMTS8, CX3CL1, KLRD1, CFI, PLXDC1, KLRF1, VCAN, NPTX1, SWAP70, VEGFD, MRI1, PRL, TIE1, KIAA0319, CHGB, LMNB1, ITPA, PREB, CCL28, LATS1, C1QTNF9, CD274, RPL14, PFKFB2, LY6D, PROK1, CLUL1, PCDH12, PRKAG3, TIMP1, IGFBP1, SDHB, GALNT5, CEBPA, DNAJB14, SHBG, CLEC4M, NTF3, ICAM1, TNFSF10, CCL17, MERTK, CD99, SLAMF1, FSHB, NPPC, TARS1, PRELP, SAT2, KLRB1, TNFRSF6B, CD36, GRSF1, DPEP1, NOTCH1, LILRA6, PALM, MFAP4, HRC, PENK, HNRNPK, CORO1A, COL4A1, TAFA5, WNT9A, ANGPTL7, SH3GLB2, ATRN, KLK6, FBP1, ENPP6, NOMO1, PLG, TFPI, MRC1, SORCS2, LILRB2, KLK14, PZP, CDH2, IL2RG, FGL1, PTPRR, LDLR, CXCL9, DPP7, IGFBPL1, SEL1L, TCN2, F7, GFAP, PCDHB15, PLA2G15, KCTD5, IQGAP2, ERN1, CCL21, COL3A1, GAL, CA6, INSR, OGN, ADA2, ISM1, HSD11B1, FABP9, THBD, KIRREL2, NRP1, TNFRSF10A, KIR2DL2, CALCB, INSL5, MSLN, SF3B4, FOLR1, RNF149, TGFB2, C1QA, SLITRK2, MEPE, SIT1, CD207, FGF23, PCYT2, TIMD4, FLT3, PODXL2, RNF41, IDS, SNX15, CALCA, PGA4, CRTAM, REN, ENPP2, CD34, CNTN3, OPTC, DSG3, TLR2, TGFBI, C2, SERPINC1, WFDC12, SH2D1A, HSD17B3, ATXN2L, DCN, LCP1, NTRK2, CSTB, SCARF2, SERPINB9, GLYR1, PRG3, PRDX6, GALNT2, CRISP2, MXRA8, LACRT, EDIL3, CAPG, ITGA11, CD300C, GCLM, CUZD1, CRYGD, BTD, PPY, CRIM1, TMPRSS5, SCN2B, AGER, MAN1A2, FCAR, DYNLT1, MICALL2, CA5A, OBP2B, HPGDS, ANGPTL1, TGFBR2, CCN3, ECHDC3, CDCP1, B2M, AKR1C4, TPSAB1, NCAM1, SFRP4, CIMIP4, IL22RA1, WFIKKN1, BTN3A2, CLMP, IL2RA, SELENOP, TRAF3, ENPP7, APOA2, LBP, APOH, AIF1L, MYOM3, VTCN1, MYBPC2, NEFL, TNFRSF10C, PTPRF, APOM, IL36G, DSCAM, LDLRAP1, HSPB6, NT5E, SRPX, NRTN, ADGRF5, PRKD2

Column: 12933_2025_3034_MOESM1_ESM.xlsx-Table_S34-Unnamed_6
Genes (245): PGLYRP1, LRP11, CDH15, SIGLEC6, GRPEL1, FST, IGFBP3, CEACAM5, IGFBP7, CTHRC1, BST2, YAP1, GGT5, RAB6A, ELN, PSPN, MAN2B2, FURIN, BCL2L11, CD1C, TREM2, RBFOX3, XG, CLEC6A, IL36G, ENPP2, GZMA, WFIKKN2, CD34, MMP9, CHGA, HGF, GIPC2, PPP1R9B, CXCL17, VWC2, CLEC4G, DPT, LRTM2, CHCHD10, VWF, SORCS2, HSDL2, AFM, DTX3, GFRA1, CD74, B4GAT1, TFRC, KIT, IL17C, TNFRSF12A, SULT2A1, MSR1, GSTA3, CTSL, IGF2R, CCL20, PHOSPHO1, NPPB, EDA2R, CD14, MMP12, TIMP3, SUMF2, CES2, GPR15LG, ACVRL1, MST1, FCER2, ATRN, GPRC5C, DKK4, THBS2, GAST, SCARF1, CEACAM6, TNFRSF17, CPM, TACSTD2, AMBP, ENPP5, FBLN2, PRSS8, CD300C, CILP, LY6D, PON1, LCP1, CCN3, MXRA8, KRT8, OXT, CRELD1, SHBG, CLEC3B, NPDC1, IDUA, TGFBR2, C1QTNF1, AGR2, CGREF1, IGFBPL1, MMP7, B2M, CLSTN2, CHRDL1, PTPRB, TNFRSF10A, SPINT1, AMY2B, ALDH3A1, AGRN, ACE2, MYL11, CDC27, IL7R, PLAT, LBP, CXCL13, HAVCR1, GRP, ZNRD2, CDH23, CCL17, PHLDB1, TNFRSF21, ITGBL1, GIMAP8, MET, APOC1, NPL, VIT, GDF15, HSD11B1, KLK4, HRC, PLIN1, LTBP2, ENPP6, REN, ICOSLG, VEGFA, SCG2, NEFL, CD22, MEGF9, GAS6, FCAR, TNFRSF11B, CD300A, HPGDS, CDCP1, CA14, FABP1, FLT4, CALCB, RSPO1, TNFRSF4, PILRB, TGOLN2, MYBPC1, CD99, CSF3, CXADR, LAG3, ATXN2L, MMP3, TYRP1, CDSN, SSC4D, BRK1, SCN4B, THOP1, THY1, CD5, PTN, LRIG1, MPO, AGRP, MFAP4, CES1, SERPINA3, ADM, LILRA5, PCSK9, LETM1, SERPINB8, NRCAM, OMD, LGALS4, RETN, TNFRSF8, CHAD, BPIFA2, PLTP, SFRP4, IL6, ATRAID, LPA, EPS8L2, EFCAB14, CCL23, ASGR1, CCN4, CCL14, PGA4, ADAM12, COL3A1, IL1RAP, SORT1, FABP4, CKAP4, TNNI3, LGMN, CLEC14A, COL15A1, SPINK1, ADA2, LRRN1, TINAGL1, CD276, LAMP3, MAMDC2, IGDCC4, GGH, RGMA, MLN, ISM1, KRT19, LECT2, DMP1, ADGRG2, ERBB2, PGF, CLEC1A, IL18R1, ACY3, STC2, TCTN3, SPON2, DSG4, AMIGO2, OSCAR, WFDC2

Column: 12933_2025_3034_MOESM1_ESM.xlsx-Table_S34-Unnamed_7
Genes (84): ICAM5, FGF23, SLITRK1, APOF, IL6, RIDA, ADGRD1, S100A12, PRSS2, OCLN, KITLG, APOM, SFTPA2, MSR1, CA6, LAMP3, CXCL17, SERPING1, APOC1, NRP1, ADAMTS15, PLAT, PRSS8, RBFOX3, CRH, IGDCC4, ADGRG1, WFDC2, CRIP2, IL15, ALDH3A1, PGA4, ENPP5, CHGA, TNFRSF8, SIT1, CTHRC1, ACP5, CDCP1, TNFRSF10B, KLK4, SIGLEC10, IL22, OSCAR, LRRN1, NCAN, THY1, DCBLD2, SPINT1, NFASC, ULBP2, DPP4, KIR2DL2, PGF, REG1B, FCAMR, HJV, HAVCR1, CILP, ALPP, MMP12, CEACAM5, LY6D, CCN3, TFF3, PTPRB, NEFL, FABP4, TFRC, REN, TYRP1, TNFRSF6B, KIT, BCAN, IL7R, FGFBP1, TREM2, CALCA, ADGRG2, EDA2R, EGFR, CD5, IGSF8, RAB6A

Column: 12933_2025_3034_MOESM1_ESM.xlsx-Table_S34-Unnamed_8
Genes (99): CHI3L1, LTBP2, MMP12, SDC1, SIGLEC8, AGR2, ACE2, PRAP1, LMOD1, PSG1, MRC1, SPINK4, CCN3, CD300C, CD79B, TNFRSF1B, COL6A3, MMP7, EDA2R, MERTK, CLEC3B, RNASE4, FASLG, CX3CL1, CD302, FSTL1, REG4, TNFRSF14, IL19, PLXNB2, KRT19, AGRN, EGFR, DCBLD2, BTN2A1, TAFA5, LILRA5, IL6, OMG, ADGRG2, OSCAR, PGF, WFDC2, CTSL, NEFL, BSG, MILR1, HSPG2, IL4R, FABP3, REG3A, LY9, CCDC80, ACTA2, ATRAID, BCAN, ENPP7, FBLN2, ADAMTS13, CNTN5, SPON2, ITGA11, HAVCR1, GDF15, ITGAV, LTBR, VSIG2, CDCP1, ADAM12, HPGDS, SEL1L, PRSS8, CEACAM5, CCN5, PRG2, SEPTIN8, CA6, NCAN, CEACAM6, TIMD4, SPON1, HEG1, TYRP1, SPINT1, CTHRC1, OCLN, CRIP2, ADA2, TNC, CDH2, FCRLB, ELN, AMBP, NPPB, EGFL7, WNT9A, TNFRSF11B, ULBP2, NECTIN4
